Paper: PMC6565614
Source: Rummagene, which extracts columns of genes from supplementary tables. Genes are given as human symbols even where the study used another organism, and not in the table's order.

Column: mmc4.xlsx-DEGs_human_LCM_OMN_vs_SC-Differentially_expressed_genes_between_human_bulk_LCM_of_oculomotor_neurons_and_spinal_cervical_and_lumbar_motor_neurons
Caption: (cervical and lumbar), we analyzed DEGs of oculomotor versus spinal and Onuf's versus spinal (**Table S3**)  Table S3. DEGs between Human Oculomotor, Spinal (Cervical and Lumbar), and Onuf's Motor Neurons, Related to Figure 4
Genes (1001): AACS ABCB11 ABCC3 ABCF1 ABHD2 ABHD8 ABTB3 ACAD9 ACADS ACHE ACKR1 ACTL6B ACTN4 ACTR1A ADAM19 ADAM22 ADAMTS18 ADAMTS4 ADCY1 ADCY2 ADCYAP1R1 ADGRV1 ADRA1D AFAP1L2 AFMID AGAP2 AGFG2 AGT AHCYL2 AHNAK2 AKNA AKT3 ALDH18A1 ALDH1L2 ALDOC ALG1L2 AMER1 AMIGO2 ANKEF1 ANKHD1 ANKRD24 ANKRD34B ANKRD35 ANKRD50 ANKRD52 ANKRD6 ANKRD62 ANO3 ANTKMT ANXA11 AP1S1 AP3D1 APBA1 APOL1 APOL2 AQP1 ARF5 ARFRP1 ARHGAP12 ARHGAP17 ARHGAP6 ARHGEF25 ARHGEF4 ARRDC2 ARRDC4 ARSD ARX ASB2 ASB6 ASF1A ASNS ASPHD2 ATP1A3 ATP1B1 ATP2B2 ATP2C1 ATP5F1A ATP5MJ ATP6AP1 ATPAF1 ATR AVPI1 B2M B4GALT4 BAG1 BAG5 BAIAP2 BASP1 BBS2 BCO2 BDH2 BEND4 BICRAL BIVM BMP3 BOK BOP1 BRD4 BTBD3 BTN3A2 BUD31 C10orf90 C17orf107 C1QL1 C1QTNF4 C1RL C1S C1orf87 C2CD5 CA8 CABYR CACNA1G CACNA2D2 CACNG2 CADM4 CAPN5 CAPZB CAST CASZ1 CATSPERG CBLN1 CCDC152 CCDC170 CCDC68 CCDC69 CCDC85B CCN2 CCNT2 CCT5 CD151 CD200 CD63 CD79B CD99 CDADC1 CDC20B CDC25B CDC34 CDC37 CDC7 CDH22 CDH6 CDH7 CDH8 CDHR1 CDK18 CELSR1 CENPP CEP192 CEP85 CERK CFAP46 CHCHD3 CHGB CHODL CHPT1 CHRM1 CHRM2 CHRNA2 CHTF18 CIB2 CKB CLDN1 CLDN5 CLEC2L CLGN CLIC1 CLIC4 CLIC5 CLSTN1 CLU CMC2 CMIP CNOT9 CNPPD1 CNTNAP4 COL24A1 COL4A2 CORO1B CORO2A COX5B COX6C COX7A1 COX7A2 COXFA4 CPNE3 CPNE6 CPPED1 CPSF1 CPSF6 CRB1 CRK CRTAC1 CSGALNACT1 CSK CTBP1 CTRB1 CTSA CTSB CTSF CYP17A1 CYP1B1 CYP24A1 CYSTM1 CYTH3 DAB1 DACH1 DAW1 DBN1 DBNDD1 DCAF12L2 DCC DCLK1 DCX DCXR DDAH1 DDC DDIT3 DDX19A DDX24 DDX3Y DDX56 DECR1 DIO2 DIRAS2 DLK1 DLL3 DMAC2 DMKN DNAAF4 DNAJA1 DNER DNPH1 DOK6 DPY19L2 DPY19L3 DPYSL3 DSE DTNBP1 DUSP9 DVL1 ECE1 ECPAS EEFSEC EFEMP1 EFHC1 EFNA5 EFTUD2 EGFL7 EGLN3 EHD3 EIF1AY EIF4EBP2 EIF4G1 ELK1 ELMO1 ELOVL7 EMC3 EMC4 EN1 EN2 ENOPH1 ENPP6 EOLA1 EPHA4 EPHA7 EPHX1 EPN2 EPN3 EPOR EPPK1 ESRRG ETS2 ETV6 EVA1C EVPL EZR FAM107B FAM124A FAM171A1 FAM174B FAM47E FAM89B FAT3 FAXDC2 FBXO15 FBXO32 FCHSD1 FDX1 FERMT2 FEV FEZ1 FIBCD1 FIGN FKBP1B FKBP5 FLOT2 FLT1 FNDC5 FREM3 FRMD3 FSCN1 FSTL5 FXYD7 FZD8 G3BP1 GABBR2 GABRA1 GABRA2 GABRA3 GABRB2 GABRD GAD2 GADD45G GALNT2 GALT GAPDH GARIN5A GBX2 GCGR GCNT2 GDAP1 GDPD3 GFAP GFRA1 GFRA2 GGPS1 GHITM GIPR GLB1L2 GMFB GMPR2 GNA13 GNA14 GNAO1 GNAS GNB2 GNPTAB GOLGA7B GOLM1 GOT1 GPC1 GPC5 GPR108 GPR143 GPR149 GPRASP1 GPRASP3 GPX8 GREB1L GRIN2A GRIN2B GRIN2C GRM1 GSTM4 GSTT2 GSTT2B GTF2I GULP1 GYS1 HAP1 HAPLN1 HAUS7 HCN3 HDHD5 HEBP2 HECW1 HLA-DPB1 HMG20A HMG20B HMGN5 HNRNPA3 HNRNPUL1 HOGA1 HOXA10 HOXA3 HOXA5 HOXA9 HOXB2 HOXB3 HOXB5 HOXB7 HOXC10 HOXC4 HOXC6 HOXC8 HOXC9 HOXD8 HPCAL4 HRH1 HRH2 HS3ST5 HSPB1 HTR2A HTR7 ID2 IFI6 IFIT1 IGHMBP2 IGIP IGSF21 IGSF9 IL18BP IL1RAPL1 IL6ST IMP3 INA INHBB INTS8 IQGAP2 IQSEC1 IRAG1 IRF1 IRF6 IRX1 IRX2 IRX4 IRX6 ISCU ISL2 ITGB1 JMJD6 JPH2 JPT1 JUN JUP KANK4 KANSL3 KCNA2 KCNA4 KCNAB2 KCNB1 KCNC1 KCND3 KCNG1 KCNH1 KCNJ12 KCNJ2 KCNJ4 KCNJ6 KCNK1 KCNMB4 KCNN2 KCNN3 KCTD1 KCTD16 KCTD2 KDM5D KHDC1 KIAA1217 KIAA1549L KIF21A KIF26A KIF9 KLF16 KLHDC8A KLHDC9 KLHL11 KLHL27 KLHL34 KNG1 KPNA4 KRT18 LAP3 LARP4 LARS2 LAS1L LAYN LCORL LCP2 LDHB LGALS3BP LGI4 LIFR LIG1 LIN54 LINGO4 LIX1 LMO4 LPAR3 LRCH1 LRIT2 LRP12 LRP3 LRP8 LRRC38 LRRC52 LRRC73 LRRC9 LRRN3 LRRTM1 LSAMP LSM14B LTAP1 LTBP2 LY6H LYPD1 MACF1 MAD2L2 MAGI3 MAMDC4 MAN1B1 MAN2A2 MAP1B MAP3K5 MAP3K9 MAP4K4 MAPK8IP1 MAPRE2 MARCHF11 MAST3 MCCC1 MCTP1 MDGA2 MDH1 MED19 MEF2A MEGF10 MEIS1 METTL23 METTL25B MFN1 MGARP MGLL MGST1 MIDN MIF MINDY3 MIX23 MLXIPL MNMIP1 MNX1 MOCOS MPC1 MPC2 MPP1 MRAP2 MRPL35 MRPL49 MSI2 MSTO1 MT1X MTDH MTHFD2 MTPN MYADM MYADML2 MYH14 MYH7B MYL6B MYLK MYO9A MYOZ3 MYSM1 NAA40 NAA50 NAAA NAP1L1 NAP1L2 NAT14 NAV1 NCDN NCKAP1 NCOA4 NDRG4 NDUFB1 NDUFB6 NDUFC1 NEFH NEFM NEIL2 NF1 NFIA NFIB NFIC NGF NHSL2 NKX3-1 NKX6-1 NLGN4Y NME1 NNMT NOG NOP56 NPPC NPRL2 NPTX1 NPY2R NRGN NSG2 NSMCE4A NTNG1 NTRK1 NUPR1 NXF1 NXPH3 OCIAD1 ODF2 OGT OMG OPRD1 ORAI2 ORC5 OSGEPL1 PAAF1 PAGE1 PAN3 PAPPA PAQR5 PAQR8 PARD3 PARD6G PARM1 PASK PC PCBP2 PCBP4 PCDH11X PCDH17 PCDH9 PCK1 PCMTD1 PCSK1 PDCD4 PDE1C PDK4 PDLIM1 PDP1 PDPR PEA15 PEAR1 PEX11B PFKFB3 PFKM PFKP PGF PGM1 PGM5 PGPEP1 PHACTR1 PHF10 PHKA2 PHKB PIK3AP1 PIM1 PIMREG PIRT PITPNM3 PKN3 PLA2G15 PLCE1 PLD6 PLEKHA7 PLPPR2 PLS3 PLSCR4 PLXDC1 PLXNA4 PMP22 PNMA8C POLG POLR1F POLR3G POP5 POTEE POU2F2 POU3F2 POU3F3 PPAT PPCS PPEF1 PPM1H PPM1N PPP1R17 PPP1R1C PPP1R21 PPP1R37 PPP3CA PPP3CC PPP3R1 PPP6C PRDX2 PRDX3 PRIMA1 PRKCD PRKD1 PRMT1 PRMT9 PRNP PROC PROX1 PRPH PRPS2 PRRT2 PRSS2 PRSS3 PSD3 PSMA4 PSMD1 PSMD13 PSTPIP1 PTER PTGER3 PTGES PTGFR PTH1R PTP4A3 PTPRR PVALB PXMP4 PYGB RAB12 RAB31 RAB3B RAB3D RAB3IP RAMP1 RANBP9 RAP1GAP2 RASGEF1A RASGRF1 RASL11B RBFOX1 RBM23 RBMS1 RDX RELN REPS2 RETREG1 REXO4 RGL3 RGMA RGS3 RGS4 RGS8 RHOBTB2 RIOK1 RNASET2 RND1 RND2 RNF122 RNF145 RNF152 RNF220 RNF227 ROBO2 ROCK2 RPH3A RPP25 RPRM RPS4Y1 RREB1 RSRP1 RTL8A RTL9 RXRA S100A10 SACK1D SAP30BP SBK1 SBNO1 SBSPON SC5D SCN9A SCRG1 SCRT1 SCX SDAD1 SDC3 SDCBP SDR16C5 SEL1L3 SELENOH SELENOK SEMA3A SEMA3C SEMA3D SEMA3F SEMA5A SEMA5B SEMA6A SERPINF2 SETBP1 SGCE SGK1 SGPP2 SH2D2A SH3GL2 SH3YL1 SHBG SHC2 SHD SHH SHOC1 SIAH3 SIDT1 SIL1 SLC13A2 SLC14A1 SLC19A3 SLC1A7 SLC22A17 SLC25A22 SLC25A3 SLC25A38 SLC25A5 SLC25A53 SLC29A1 SLC2A4 SLC30A6 SLC30A9 SLC35F1 SLC35G2 SLC38A6 SLC9A7 SLC9A9 SLFN11 SLFN5 SLIT1 SLITRK1 SLK SLMAP SMAGP SMOC1 SNAPIN SNCB SNTG2 SNX25 SORL1 SOX11 SPDL1 SPEF2 SPOCK1 SPP1 SPRY3 SPSB4 SRGAP1 SRGAP2B SRSF6 SS18L1 SSH3 SSR1 SSX2IP ST18 ST8SIA1 STARD4 STAT3 STC1 STEAP2 STK32A STK32C STMN2 STUM STXBP6 SUDS3 SULT4A1 SURF1 SURF6 SUSD2 SV2B SYAP1 SYN3 SYNDIG1 SYNDIG1L SYNE4 SYP SYT12 SYT6 TAC1 TACR1 TAF5 TAFA1 TANC1 TAPT1 TBCB TBCD TCERG1L TCFL5 TCIRG1 TECPR2 TES TH THAP2 THEMIS2 TIMP1 TLE2 TLE5 TLL1 TLNRD1 TMEFF2 TMEM106C TMEM132E TMEM200C TMEM229A TMEM233 TMEM255A TMEM273 TMEM33 TMEM64 TMOD1 TMSB4X TMT1A TOGARAM2 TP53TG3 TP53TG3B TP53TG3C TP53TG3D TP53TG3E TP53TG3F TPD52L2 TPM1 TPPP3 TPRKB TRA2A TRAM1 TRHR TRIM27 TRIM32 TRIM69 TRMT61A TRPC1 TSC22D3 TSHZ2 TSPAN18 TSPAN33 TSPAN5 TSPAN8 TSPAN9 TTC39B TTC39C TTC9 TTLL3 TTN TUBB4A TXNIP UBAP2L UBE2K UBE2NL UBE2O UBE3C UBL3 UNC13B UNC5B USF1 USP2 USP7 USP9X USP9Y UTS2 UTY VASP VAV3 VDR VEGFB VEPH1 VGLL3 VIPR2 VPS37C VPS4A VSIG2 VSNL1 WARS1 WDSUB1 WEE1 WHAMM WHRN WNT11 WNT7B WSCD2 XRCC6 XYLT1 YARS1 YKT6 YRDC ZCCHC12 ZDHHC16 ZDHHC4 ZFHX4 ZMYM2 ZNF136 ZNF141 ZNF207 ZNF235 ZNF253 ZNF333 ZNF334 ZNF385B ZNF385D ZNF41 ZNF426 ZNF536 ZNF587 ZNF605 ZNF655 ZNF691 ZNF737 ZNF789 ZNG1F ZNHIT1 ZPLD1 ZXDB

Column: mmc4.xlsx-DEGs_human_LCM_Onuf_vs_SC-Differentially_expressed_genes_between_human_bulk_LCM_of_Onuf_s_nucleus_motor_neurons_and_spinal_cervical_and_lumbar_motor_neurons
Genes (716): AASDHPPT ABCB11 ABCG4 ABHD17A ABR ACADSB ACHE ACOT1 ACSL6 ACSS2 ADA2 ADCY9 ADGRD2 AGFG2 AGRN AHNAK2 AKAP11 ALDH1L1 ALDH1L2 ALDOA ALDOC ALG14 ANAPC11 ANKFY1 ANKHD1 ANKRD17 ANKRD50 ANKS1B ANO5 ANTKMT ANXA3 AP2A1 AP3M2 AP4E1 APBA1 APC2 APP ARF5 ARHGAP23 ARHGAP36 ARHGDIA ARHGEF25 ARHGEF26 ARID3A ARL6IP5 ARPC1B ARRDC4 ASB15 ASH1L ASH2L ASPDH ASPH ATAD3C ATG4B ATP13A2 ATP2B4 ATP5F1A ATP6V1F ATP8B2 ATXN7 B3GNT2 B4GALT1 B4GALT6 BCL3 BCL6 BCO2 BEAN1 BEX2 BLVRB BNIP3 BOK BRSK1 BSN BTNL9 C13orf46 C14orf119 C1QBP C5orf63 CA8 CAB39 CACHD1 CALB2 CALM3 CAPNS1 CAPZA2 CARM1 CASTOR2 CCDC152 CCDC170 CCDC181 CCDC186 CCSER1 CDH8 CDKN2C CDR2L CDS1 CDYL2 CELF4 CEP250 CHGA CHRFAM7A CHRNG CKMT1A CKMT1B CKMT2 CLCN6 CLGN CLIC1 CLIC4 CLIC5 CLINT1 CLIP3 CLIP4 CLMP CLTC CLU CNOT9 COL19A1 COL24A1 COPG1 COPG2 COPS7A COX14 COX5B COX7A1 CPEB4 CPS1 CRAT CRB1 CRIPT CRLF3 CRNKL1 CSMD1 CST3 CTC1 CTSA CUL5 CXCL5 CYB5R3 CYB5R4 CYBB CZIB DAAM2 DACT3 DAGLA DBN1 DBNDD1 DCD DCUN1D2 DDAH1 DDR1 DDTL DDX19A DDX24 DDX27 DDX3Y DDX6 DHCR7 DHX38 DLK2 DLL3 DLST DMAC2 DNAAF4 DNAH2 DNAJA2 DNAJB4 DNAJB6 DNM3 DNMT3A DOC2A DOCK7 DOK6 DRAM2 DTNBP1 DUSP3 DUSP9 EEIG1 EGLN3 EHD2 EIF1AY EIF3A EIF5A EIF5AL1 ELK1 EML6 EMP2 EMX2 EPAS1 EPHA7 EPPK1 ERBIN ERCC1 ERCC6L2 ESS2 EVL EYA1 FAM110B FAM3C FBLL1 FBLN7 FBXW8 FDPS FERMT2 FHL1 FLVCR1 FMNL2 FOXP2 FRMPD1 FSTL5 FTL FXR1 GABRA1 GABRB2 GABRE GABRG2 GABRG3 GANAB GAPDH GCC2 GDA GDPD3 GK5 GLRA2 GLYCTK GNAI2 GNAI3 GNAQ GNAS GNB5 GNG12 GOLGA2 GPATCH1 GPM6A GPM6B GPR22 GPRIN1 GPX8 GREM1 GRIA3 GRIA4 GRIK1 GRIPAP1 GRK6 GSR GSTM3 GTPBP6 HARBI1 HAS2 HAUS7 HAUS8 HCN3 HIF3A HK1 HM13 HMGCS1 HMGN5 HMOX2 HNF4A HNRNPL HOXB5 HOXC10 HRK HS3ST1 HS6ST3 HSD17B10 HSPA13 HSPA1B HSPA4 HSPA8 HTT IGSF6 IL18BP IL1RAPL1 IMPA1 INF2 ING4 INPP4B IRF1 IRX3 ISG15 ITGA10 KCNAB1 KCNC3 KCND2 KCNG1 KCNIP1 KCNJ2 KCNJ3 KDM4A KHDRBS2 KIAA1191 KIAA1217 KIF1C KIF26B KIF2A KIF3B KIF3C KLC2 KLHL12 KLHL34 KMT2D KPNA2 KPNA4 KPNA5 KRT18 KRT8 LAMA4 LAPTM4B LCMT2 LDHA LDLR LGALS3BP LGMN LINGO4 LIPH LMBRD2 LMO3 LMO4 LMOD3 LNPEP LPIN1 LPIN3 LRRC49 LRRC73 LRRK1 LSM10 LSS LTBR LTN1 LY6H LYNX1 LYPD1 LZTS3 MAGI1 MALL MAN1A2 MAP2K5 MAP7D1 MAP9 MAPRE3 MAPT MARCHF6 MAT2A MBD3 MDM2 MDM4 MED20 MEGF11 MEIS1 MEIS3 METAP2 MFSD8 MIDN MIF MINDY3 MIS18BP1 MMEL1 MNAT1 MNX1 MOB4 MPV17L MT1X MTA2 MTCL2 MTREX MYH14 MYH7B MYL12B MYO10 MZT1 NACAD NAPA NAV1 NCAM1 NCDN NCEH1 NCKIPSD NDN NDUFS7 NEFH NEFM NEGR1 NEK5 NETO1 NEU4 NEUROD2 NFIA NFIB NGFR NHSL1 NKAP NKX2-5 NKX3-1 NNMT NOC3L NOG NOP16 NOP56 NPR2 NRN1 NTAN1 NTRK2 NUCLEOLIN NUMBL NUP93 NUTF2 OAT OCIAD1 OGT OLFM3 OPRD1 OPRK1 OPRM1 OR1I1 OR9Q1 OSBP OSTF1 OTUD4 OTUD5 P4HTM PA2G4 PAAF1 PABPC1 PAGE1 PAN3 PAPPA PAQR8 PARD6B PARP1 PARVB PATJ PAX5 PAX8 PCBD1 PCDH15 PCDH7 PCNT PCNX4 PDCD10 PDE11A PDE1C PDGFD PDK4 PDLIM1 PDP2 PDPR PDZD8 PEF1 PEX11B PFKM PGAM1 PGAP4 PGD PGM2L1 PGRMC1 PHF10 PHF20L1 PHKB PIAS2 PIK3CB PIRT PITPNB PITPNM3 PKD1 PLAG1 PLBD2 PLEKHA3 PLEKHB2 PLK3 PLXDC1 PLXNA3 PMM1 PNP POLR1F POLR1G POLR3H POU3F2 PPM1N PPP1R2B PPP2CB PPP3CA PPP3R1 PRDX2 PRIMA1 PRKACA PRKAR2B PRMT2IP PROC PRPF39 PRRC2C PSIP1 PSMB5 PTGDS PTGIR PTH1R PTPRA PTPRG PTPRT PUS7L PXDN QDPR RAB12 RAB31 RAB3B RAB3D RAB6B RADIL RAMP1 RBMX RBP4 RDX REXO4 RGS16 RGS7BP RIMOC1 RIOK3 RNF122 RNF146 RNF24 ROCK1 RORA RPA4 RPL18 RPLP1 RPRM RPS4Y1 RRAGA RRM2B RSRC1 RTL8A RUNX1T1 RXRG RYR3 S100A6 SAP30L SBNO1 SCD SCN1A SCN9A SCRG1 SCYL3 SDF2 SDHAF4 SDHC SEC24C SEC31A SEL1L SELENOH SEMA3B SEMA3F SEMA7A SEPTIN3 SERPINE2 SERPINF2 SETD1A SH3BGRL3 SH3KBP1 SH3PXD2B SHISA6 SHISA9 SKIC3 SLC13A5 SLC16A6 SLC16A7 SLC18A3 SLC23A2 SLC25A1 SLC25A24 SLC25A3 SLC2A4 SLC30A7 SLC35F6 SLC37A1 SLC4A7 SLC9A5 SLITRK1 SLITRK3 SLITRK5 SLX4IP SMAGP SMIM29 SNRNP48 SNX10 SOX11 SOX2 SPARCL1 SPATA20 SPDYE3 SPEG SPHK2 SPOCK1 SPP1 SPTAN1 SPTLC3 SREK1 SRFBP1 SRP14 SRXN1 SSR1 SST SSTR2 STAG2 STARD4 STAT3 STEAP3 STMN1 STX1A STXBP1 STXBP5 SUPV3L1 SV2C SYNE3 SYT12 TAF3 TAGLN2 TAOK1 TAPT1 TAT TBC1D17 TBC1D5 TBC1D8 TBR1 TGM2 TIMM23 TIPE1 TK2 TLE4 TLN1 TM2D1 TM4SF1 TM7SF2 TMA16 TMCC1 TMEM106B TMEM14B TMEM151B TMEM164 TMEM176A TMEM176B TMEM38A TMEM94 TMEM97 TMT1A TMTC3 TNFSF13B TOGARAM2 TOMM40L TPM1 TPM4 TPP2 TRAF5 TRIM16 TRIM37 TSPAN14 TSPYL2 TTF2 TTLL3 TUBA1A TUBA1B TUBA1C TUBB TUBB2A TUBB2B TUBB4A TUBB4B TULP4 TYMS UBAP2L UBE4A UBR4 UFL1 UPF2 USF1 USP10 USP15 USP28 USP33 USP34 USP48 USP8 USP9Y UTRN VAMP1 VAMP2 VAMP3 VAT1L VDAC3 VGLL3 VPS35L VSIG2 VSTM2A VWA7 WASHC4 WNK2 YIPF4 YWHAG ZACN ZBTB18 ZBTB47 ZBTB7C ZCCHC3 ZDBF2 ZFHX3 ZFR ZNF276 ZNF302 ZNF326 ZNF333 ZNF397 ZNF557 ZNF574 ZNF598 ZNF688 ZNF770 ZXDC

Column: mmc4.xlsx-Common_DEGs_human_LCM-DEGs_enriched_in_OMN_or_Onuf_versus_SC_as_well_as_commonly_enriched_DEGs_vs_SC_in_order_of_fold_change
Genes (454): AACS ABHD8 ACAD9 ACTL6B ADAM22 ADCY1 ADCY2 ADCYAP1R1 AFAP1L2 AFMID AGAP2 AHCYL2 AKNA AKT3 ALG1L2 AMIGO2 ANKEF1 ANKRD24 ANKRD34B ANKRD62 ARHGAP12 ARHGEF4 ARRDC2 ARX ASF1A ASNS ATP1A3 ATP1B1 ATP2B2 ATP5MJ ATP6AP1 ATPAF1 AVPI1 B4GALT4 BAG1 BAG5 BBS2 BDH2 BEND4 BICRAL BIVM BTBD3 BUD31 C17orf107 C1QL1 C1QTNF4 C2CD5 CACNA2D2 CADM4 CASZ1 CBLN1 CCDC69 CCNT2 CD200 CDADC1 CDC25B CDC7 CDH7 CDHR1 CDK18 CELSR1 CENPP CEP192 CEP85 CERK CHCHD3 CHGB CHPT1 CHRM1 CHRNA2 CHTF18 CKB CLEC2L CLSTN1 CMC2 CNPPD1 CNTNAP4 COL4A2 CORO1B COX6C COX7A2 COXFA4 CPSF1 CPSF6 CSK CTBP1 CTSF CYP17A1 CYP24A1 CYTH3 DACH1 DCAF12L2 DCX DCXR DDC DDIT3 DECR1 DIO2 DLK1 DMKN DNER DNPH1 DPY19L2 DPY19L3 DSE DVL1 EEFSEC EIF4EBP2 ELOVL7 EMC4 EN1 EN2 ENOPH1 ENPP6 EOLA1 EPHA7 EPN3 EPOR ESRRG EVA1C EVPL EZR FAM174B FAM47E FAXDC2 FBXO15 FBXO32 FCHSD1 FDX1 FEV FIGN FNDC5 FSCN1 FZD8 GABBR2 GABRA1 GABRB2 GABRD GAD2 GALT GARIN5A GCGR GDAP1 GGPS1 GHITM GIPR GLB1L2 GMPR2 GOT1 GPR108 GPR143 GPR149 GPRASP1 GPRASP3 GREB1L GRIN2C GRM1 GSTM4 GSTT2 GSTT2B GTF2I GULP1 GYS1 HAP1 HAPLN1 HDHD5 HLA-DPB1 HNRNPA3 HOGA1 HPCAL4 HRH2 HS3ST5 ID2 IFI6 IFIT1 IGIP IGSF21 IGSF9 IMP3 INA INHBB INTS8 IQGAP2 IQSEC1 IRAG1 IRF6 IRX1 IRX2 IRX4 IRX6 ISCU JMJD6 KANK4 KANSL3 KCNA2 KCNA4 KCNAB2 KCNC1 KCND3 KCNH1 KCNJ4 KCNJ6 KCNK1 KCNN2 KCTD1 KHDC1 KIAA1217 KIF26A KIF9 KLHDC8A KLHDC9 KLHL11 LARP4 LARS2 LAS1L LCORL LDHB LIG1 LIN54 LRCH1 LRIT2 LRP3 LRRC38 LRRC52 LRRC9 LRRN3 LRRTM1 LSAMP LTAP1 LTBP2 MAMDC4 MAN2A2 MAP3K9 MARCHF11 MCCC1 MDGA2 MDH1 MEGF10 METTL23 METTL25B MFN1 MGARP MIX23 MLXIPL MNMIP1 MPC1 MPC2 MPP1 MRPL35 MRPL49 MSI2 MSTO1 MYADML2 MYL6B MYSM1 NAA40 NAA50 NAP1L2 NCKAP1 NCOA4 NDRG4 NDUFB1 NDUFB6 NDUFC1 NEIL2 NHSL2 NKX6-1 NME1 NPPC NPRL2 NPY2R NSG2 NSMCE4A NXF1 NXPH3 ODF2 OMG ORC5 OSGEPL1 PARD6G PARM1 PASK PC PCBP2 PCDH11X PCDH9 PCK1 PCMTD1 PCSK1 PDCD4 PEAR1 PGM1 PGM5 PHKA2 PIK3AP1 PIMREG PLD6 PLEKHA7 PLXNA4 PNMA8C POP5 POU2F2 POU3F3 PPCS PPM1H PPP1R1C PPP1R21 PPP1R37 PPP3CC PPP6C PRDX3 PRKCD PRMT1 PRMT9 PROX1 PRPS2 PTP4A3 PVALB RAB12 RANBP9 RAP1GAP2 RASGEF1A RASGRF1 RBM23 RELN REPS2 RGL3 RGS8 RNASET2 RND1 RND2 RNF152 RNF220 RNF227 ROBO2 RPP25 RREB1 RSRP1 RTL9 SBK1 SC5D SCRT1 SCX SDCBP SELENOK SEMA3C SEMA3D SEMA5A SEMA5B SETBP1 SGCE SGK1 SGPP2 SH3GL2 SH3YL1 SHD SHOC1 SIAH3 SIDT1 SLC22A17 SLC25A22 SLC25A5 SLC25A53 SLC29A1 SLC30A6 SLC30A9 SLC35F1 SLC35G2 SLC38A6 SLIT1 SLK SLMAP SNAPIN SNCB SNTG2 SNX25 SORL1 SPEF2 SPSB4 SRGAP2B SRSF6 SS18L1 SSH3 ST18 ST8SIA1 STC1 STEAP2 STUM STXBP6 SURF1 SV2B SYN3 SYNE4 SYP TAC1 TAF5 TBCD TCERG1L TCFL5 TCIRG1 TH THAP2 TLE2 TLE5 TLL1 TMEM106C TMEM273 TMEM33 TMEM64 TOGARAM2 TPRKB TRA2A TRIM32 TRPC1 TSPAN5 TSPAN9 TTC39C TTC9 UBL3 UNC13B UNC5B USP2 VEGFB VEPH1 VSNL1 WDSUB1 WHAMM WHRN WNT11 WNT7B XYLT1 YARS1 ZCCHC12 ZDHHC16 ZDHHC4 ZFHX4 ZMYM2 ZNF136 ZNF141 ZNF207 ZNF235 ZNF253 ZNF334 ZNF385B ZNF385D ZNF41 ZNF536 ZNF587 ZNF605 ZNF655 ZNF691 ZNF789 ZNG1F ZXDB

Column: mmc4.xlsx-Common_DEGs_human_LCM-Unnamed_1
Genes (395): ABCC3 ABCF1 ABHD2 ABTB3 ACADS ACKR1 ACTN4 ACTR1A ADAM19 ADAMTS18 ADAMTS4 ADGRV1 ADRA1D AGT ALDH18A1 AMER1 ANKRD35 ANKRD52 ANKRD6 ANO3 ANXA11 AP1S1 AP3D1 APOL1 APOL2 AQP1 ARFRP1 ARHGAP17 ARHGAP6 ARSD ASB2 ASB6 ASPHD2 ATP2C1 ATR B2M BAIAP2 BASP1 BMP3 BOP1 BRD4 BTN3A2 C10orf90 C1RL C1S C1orf87 CABYR CACNA1G CACNG2 CAPN5 CAPZB CAST CATSPERG CCDC68 CCDC85B CCN2 CCT5 CD151 CD63 CD79B CD99 CDC20B CDC34 CDC37 CDH22 CDH6 CFAP46 CHODL CHRM2 CIB2 CLDN1 CLDN5 CLIC1 CMIP CORO2A CPNE3 CPNE6 CPPED1 CRK CRTAC1 CSGALNACT1 CTRB1 CTSB CYP1B1 CYSTM1 DAB1 DAW1 DCC DCLK1 DDX56 DIRAS2 DNAJA1 DPYSL3 ECE1 ECPAS EFEMP1 EFHC1 EFNA5 EFTUD2 EGFL7 EHD3 EIF4G1 ELMO1 EMC3 EPHA4 EPHX1 EPN2 ETS2 ETV6 FAM107B FAM124A FAM171A1 FAM89B FAT3 FEZ1 FIBCD1 FKBP1B FKBP5 FLOT2 FLT1 FREM3 FRMD3 FXYD7 G3BP1 GABRA2 GABRA3 GADD45G GALNT2 GBX2 GCNT2 GFAP GFRA1 GFRA2 GMFB GNA13 GNA14 GNAO1 GNB2 GNPTAB GOLGA7B GOLM1 GPC1 GPC5 GRIN2A GRIN2B HEBP2 HECW1 HMG20A HMG20B HNRNPUL1 HOXA10 HOXA3 HOXA5 HOXA9 HOXB2 HOXB3 HOXB5 HOXB7 HOXC10 HOXC4 HOXC6 HOXC8 HOXC9 HOXD8 HRH1 HSPB1 HTR2A HTR7 IGHMBP2 IL6ST ISL2 ITGB1 JPH2 JPT1 JUN JUP KCNB1 KCNJ12 KCNMB4 KCNN3 KCTD16 KCTD2 KIAA1549L KIF21A KLF16 KLHL27 KNG1 LAP3 LAYN LCP2 LGI4 LIFR LIX1 LPAR3 LRP12 LRP8 LSM14B MACF1 MAD2L2 MAGI3 MAN1B1 MAP1B MAP3K5 MAP4K4 MAPK8IP1 MAPRE2 MAST3 MCTP1 MED19 MEF2A MGLL MGST1 MOCOS MRAP2 MTDH MTHFD2 MTPN MYADM MYLK MYO9A MYOZ3 NAAA NAP1L1 NAT14 NAV1 NF1 NFIC NGF NPTX1 NRGN NTNG1 NTRK1 NUPR1 ORAI2 PAQR5 PAQR8 PARD3 PCBP4 PCDH17 PDLIM1 PDP1 PEA15 PFKFB3 PFKP PGF PGPEP1 PHACTR1 PIM1 PKN3 PLA2G15 PLCE1 PLPPR2 PLS3 PLSCR4 PMP22 POLG POLR3G POTEE PPAT PPEF1 PPP1R17 PRKD1 PRNP PRPH PRRT2 PRSS2 PRSS3 PSD3 PSMA4 PSMD1 PSMD13 PSTPIP1 PTER PTGER3 PTGES PTGFR PTPRR PXMP4 PYGB RAB3IP RASL11B RBFOX1 RBMS1 RETREG1 RGMA RGS3 RGS4 RHOBTB2 RIOK1 RNF145 ROCK2 RPH3A RXRA S100A10 SACK1D SAP30BP SBSPON SDAD1 SDC3 SDR16C5 SEL1L3 SEMA3A SEMA6A SH2D2A SHBG SHC2 SHH SIL1 SLC13A2 SLC14A1 SLC19A3 SLC1A7 SLC25A38 SLC9A7 SLC9A9 SLFN11 SLFN5 SMOC1 SPDL1 SPOCK1 SPRY3 SRGAP1 SSX2IP STK32A STK32C STMN2 SUDS3 SULT4A1 SURF6 SUSD2 SYAP1 SYNDIG1 SYNDIG1L SYT6 TACR1 TAFA1 TANC1 TBCB TECPR2 TES THEMIS2 TIMP1 TLNRD1 TMEFF2 TMEM132E TMEM200C TMEM229A TMEM233 TMEM255A TMOD1 TMSB4X TP53TG3 TP53TG3B TP53TG3C TP53TG3D TP53TG3E TP53TG3F TPD52L2 TPPP3 TRAM1 TRHR TRIM27 TRIM69 TRMT61A TSC22D3 TSHZ2 TSPAN18 TSPAN33 TSPAN8 TTC39B TTN TXNIP UBE2K UBE2NL UBE2O UBE3C USP7 USP9X UTS2 VASP VAV3 VDR VIPR2 VPS37C VPS4A WARS1 WEE1 WSCD2 XRCC6 YKT6 YRDC ZNF426 ZNF737 ZNHIT1 ZPLD1

Column: mmc4.xlsx-Common_DEGs_human_LCM-Unnamed_2
Genes (49): ACHE ALDOC ANTKMT APBA1 ARF5 ATP5F1A BCO2 BOK CDH8 CLIC5 COX5B COX7A1 CTSA DBNDD1 DDAH1 DLL3 DMAC2 DOK6 DTNBP1 EPPK1 GAPDH GNAS HCN3 IL18BP KRT18 LGALS3BP LY6H MIF MYH14 NCDN OGT OPRD1 PDPR PEX11B PFKM PHF10 PHKB PIRT PITPNM3 PRDX2 PROC RAB3B RTL8A SELENOH SLC25A3 STARD4 TTLL3 TUBB4A USF1

Column: mmc4.xlsx-Common_DEGs_human_LCM-Unnamed_3
Genes (96): ABCB11 AGFG2 AHNAK2 ALDH1L2 ANKHD1 ANKRD50 ARHGEF25 ARRDC4 CA8 CCDC152 CCDC170 CLGN CLIC4 CLU CNOT9 COL24A1 CRB1 DBN1 DDX19A DDX24 DNAAF4 DUSP9 EGLN3 ELK1 FERMT2 FSTL5 GDPD3 GPX8 HAUS7 HMGN5 IL1RAPL1 IRF1 KCNG1 KCNJ2 KLHL34 KPNA4 LINGO4 LMO4 LRRC73 LYPD1 MEIS1 MIDN MINDY3 MNX1 MT1X MYH7B NEFH NEFM NFIA NFIB NKX3-1 NNMT NOG NOP56 OCIAD1 PAAF1 PAGE1 PAN3 PAPPA PDE1C PDK4 PLXDC1 POLR1F POU3F2 PPM1N PPP3CA PPP3R1 PRIMA1 PTH1R RAB31 RAB3D RAMP1 RDX REXO4 RNF122 RPRM SBNO1 SCN9A SCRG1 SEMA3F SERPINF2 SLC2A4 SLITRK1 SMAGP SOX11 SPP1 SSR1 STAT3 SYT12 TAPT1 TMT1A TPM1 UBAP2L VGLL3 VSIG2 ZNF333

Column: mmc4.xlsx-Common_DEGs_human_LCM-Unnamed_4
Genes (13): CLIC1 EPHA7 GABRA1 GABRB2 HOXB5 HOXC10 KIAA1217 NAV1 PAQR8 PDLIM1 RAB12 SPOCK1 TOGARAM2

Column: mmc4.xlsx-Common_DEGs_human_LCM-Unnamed_5
Genes (266): ABCG4 ABHD17A ABR ACOT1 ACSS2 ADA2 ADCY9 AGRN ALDOA ANAPC11 ANKFY1 ANXA3 AP2A1 APC2 ARHGAP23 ARHGAP36 ARHGDIA ARL6IP5 ASH2L ASPDH ATG4B ATP13A2 ATP2B4 ATP6V1F BCL3 BEAN1 BEX2 BLVRB BNIP3 BSN C13orf46 C14orf119 C1QBP CACHD1 CALM3 CAPNS1 CARM1 CASTOR2 CCDC181 CDR2L CDYL2 CELF4 CHRFAM7A CKMT1A CKMT1B CLCN6 CLIC1 CLIP3 CLMP CLTC COPS7A COX14 CRAT CRNKL1 CST3 CTC1 CYB5R3 CZIB DAGLA DDR1 DDTL DHCR7 DLK2 DNM3 DOC2A DUSP3 EEIG1 EHD2 ERCC1 ESS2 EVL FAM110B FBLL1 FBLN7 FBXW8 FDPS FHL1 FLVCR1 FMNL2 FRMPD1 FTL GABRE GANAB GLRA2 GLYCTK GNAI2 GNAI3 GNAQ GPRIN1 GRIK1 GRK6 GSTM3 GTPBP6 HK1 HMGCS1 HMOX2 HOXB5 HOXC10 HRK HSD17B10 HSPA8 HTT INF2 ING4 ISG15 ITGA10 KCNIP1 KIAA1191 KIF26B KIF2A KIF3B KIF3C KLC2 KLHL12 KMT2D KPNA2 KRT8 LAMA4 LAPTM4B LDHA LDLR LGMN LPIN1 LRRK1 LSM10 LSS LTBR LYNX1 LZTS3 MALL MAP2K5 MAP7D1 MAPT MAT2A MED20 MEGF11 MEIS3 MMEL1 MTCL2 MYL12B NACAD NAPA NAV1 NCAM1 NCKIPSD NDN NDUFS7 NGFR NOP16 NPR2 NTAN1 NTRK2 NUMBL NUP93 OPRK1 OPRM1 OTUD5 P4HTM PAQR8 PARVB PAX8 PCBD1 PDLIM1 PEF1 PGAM1 PGAP4 PGD PGM2L1 PGRMC1 PITPNB PKD1 PLBD2 PLEKHB2 PLK3 PLXNA3 PMM1 PNP POLR3H PRMT2IP PSMB5 PTPRT QDPR RAB6B RADIL RBP4 RNF24 RPL18 RPLP1 RRAGA S100A6 SAP30L SCD SEC24C SEPTIN3 SETD1A SH3BGRL3 SH3PXD2B SHISA6 SHISA9 SLC18A3 SLC23A2 SLC25A1 SLC37A1 SMIM29 SPATA20 SPDYE3 SPEG SPHK2 SPOCK1 SPTAN1 SRP14 SST STEAP3 STMN1 STX1A STXBP1 SV2C TAGLN2 TBC1D17 TBC1D5 TBC1D8 TIMM23 TIPE1 TK2 TLE4 TLN1 TM7SF2 TMCC1 TMEM151B TMEM164 TMEM176A TMEM176B TMEM94 TMEM97 TOMM40L TPM4 TRAF5 TRIM16 TSPAN14 TSPYL2 TUBA1A TUBA1B TUBA1C TUBB TUBB2A TUBB2B TUBB4B TULP4 UBR4 USP34 VAMP1 VAMP2 VAMP3 VAT1L VDAC3 VPS35L VWA7 WNK2 YWHAG ZBTB47 ZCCHC3 ZNF276 ZNF574 ZNF598 ZNF770 ZXDC

Column: mmc4.xlsx-Common_DEGs_human_LCM-Unnamed_6
Genes (301): AASDHPPT ACADSB ACSL6 ADGRD2 AKAP11 ALDH1L1 ALG14 ANKRD17 ANKS1B ANO5 AP3M2 AP4E1 APP ARHGEF26 ARID3A ARPC1B ASB15 ASH1L ASPH ATAD3C ATP8B2 ATXN7 B3GNT2 B4GALT1 B4GALT6 BCL6 BRSK1 BTNL9 C5orf63 CAB39 CALB2 CAPZA2 CCDC186 CCSER1 CDKN2C CDS1 CEP250 CHGA CHRNG CKMT2 CLINT1 CLIP4 COL19A1 COPG1 COPG2 CPEB4 CPS1 CRIPT CRLF3 CSMD1 CUL5 CXCL5 CYB5R4 CYBB DAAM2 DACT3 DCD DCUN1D2 DDX27 DDX6 DHX38 DLST DNAH2 DNAJA2 DNAJB4 DNAJB6 DNMT3A DOCK7 DRAM2 EIF3A EIF5A EIF5AL1 EML6 EMP2 EMX2 EPAS1 EPHA7 ERBIN ERCC6L2 EYA1 FAM3C FOXP2 FXR1 GABRA1 GABRB2 GABRG2 GABRG3 GCC2 GDA GK5 GNB5 GNG12 GOLGA2 GPATCH1 GPM6A GPM6B GPR22 GREM1 GRIA3 GRIA4 GRIPAP1 GSR HARBI1 HAS2 HAUS8 HIF3A HM13 HNF4A HNRNPL HS3ST1 HS6ST3 HSPA13 HSPA1B HSPA4 IGSF6 IMPA1 INPP4B IRX3 KCNAB1 KCNC3 KCND2 KCNJ3 KDM4A KHDRBS2 KIAA1217 KIF1C KPNA5 LCMT2 LIPH LMBRD2 LMO3 LMOD3 LNPEP LPIN3 LRRC49 LTN1 MAGI1 MAN1A2 MAP9 MAPRE3 MARCHF6 MBD3 MDM2 MDM4 METAP2 MFSD8 MIS18BP1 MNAT1 MOB4 MPV17L MTA2 MTREX MYO10 MZT1 NCEH1 NEGR1 NEK5 NETO1 NEU4 NEUROD2 NHSL1 NKAP NKX2-5 NOC3L NRN1 NUCLEOLIN NUTF2 OAT OLFM3 OR1I1 OR9Q1 OSBP OSTF1 OTUD4 PA2G4 PABPC1 PARD6B PARP1 PATJ PAX5 PCDH15 PCDH7 PCNT PCNX4 PDCD10 PDE11A PDGFD PDP2 PDZD8 PHF20L1 PIAS2 PIK3CB PLAG1 PLEKHA3 POLR1G PPP1R2B PPP2CB PRKACA PRKAR2B PRPF39 PRRC2C PSIP1 PTGDS PTGIR PTPRA PTPRG PUS7L PXDN RAB12 RBMX RGS16 RGS7BP RIMOC1 RIOK3 RNF146 ROCK1 RORA RPA4 RRM2B RSRC1 RUNX1T1 RXRG RYR3 SCN1A SCYL3 SDF2 SDHAF4 SDHC SEC31A SEL1L SEMA3B SEMA7A SERPINE2 SH3KBP1 SKIC3 SLC13A5 SLC16A6 SLC16A7 SLC25A24 SLC30A7 SLC35F6 SLC4A7 SLC9A5 SLITRK3 SLITRK5 SLX4IP SNRNP48 SNX10 SOX2 SPARCL1 SPTLC3 SREK1 SRFBP1 SRXN1 SSTR2 STAG2 STXBP5 SUPV3L1 SYNE3 TAF3 TAOK1 TAT TBR1 TGM2 TM2D1 TM4SF1 TMA16 TMEM106B TMEM14B TMEM38A TMTC3 TNFSF13B TOGARAM2 TPP2 TRIM37 TTF2 TYMS UBE4A UFL1 UPF2 USP10 USP15 USP28 USP33 USP48 USP8 UTRN VSTM2A WASHC4 YIPF4 ZACN ZBTB18 ZBTB7C ZDBF2 ZFHX3 ZFR ZNF302 ZNF326 ZNF397 ZNF557 ZNF688
